Paper: PMC10235610
Gene lists read by software from the paper's tables and supplementary files (Rummagene). Names were converted to human gene symbols, whatever the organism studied; row order is not kept.

Column: DataSheet_1.docx-1-Marker
Caption: bone marrow samples employing CE-IVD-certified SFC instruments (e.g., 3 laser Cytek Northern Lights™) ( **Supplementary Table 1**)  Click here for additional data file
Genes (14): CCR2 CD14 CD163 CD33 CD34 CD36 CD5 CLEC4C CR1 FCER1A FCGR1A KIT SELL THBD
